Paper: PMC10988127
Gene lists read by software from the paper's tables and supplementary files (Rummagene). Names were converted to human gene symbols, whatever the organism studied; row order is not kept.

Column: main.nxml-Table_1-Targeted
Genes (7): CDK4, LDLR, MAP2K6, MIEN1, PRICKLE2, SLC7A11, XIAP

Column: main.nxml-Table_2-Targeted
Genes (9): CCN2, CYP11A1, GOT2, HMGB1, HSD17B7, IDH1, JAG1, PIK3CD, PLCG2
